Source: Rummagene, which extracts columns of genes from supplementary tables. Genes are given as human symbols even where the study used another organism, and not in the table's order.

Genes (8): C3 C2 C6 C7 C9 C12orf57 C5 C4A
Column: v1.xml-Table_1-ID

Paper: PMC13799526
